Source: Rummagene, which extracts columns of genes from supplementary tables. Genes are given as human symbols even where the study used another organism, and not in the table's order.

Genes (12): ACTB, AFP, CDX2, CEBPA, HOXD10, LRIG3, NKX3-2, OSR1, PBX1, SOX2, TEAD1, YAP1
Column: v1.xml-TABLE_1-Gene

Paper: PMC7289403
